Gene lists read by software from the paper's tables and supplementary files (Rummagene). Names were converted to human gene symbols, whatever the organism studied; row order is not kept.

Genes (6): IL7R, HNF1A, CCR7, FAS, CD28, IL2RB
Column: ccr-25-1490_supplementary_figure_s6_suppfs6.pdf-0-CD45R

Paper: PMC12485384
